Paper: PMC10576443
Gene lists read by software from the paper's tables and supplementary files (Rummagene). Names were converted to human gene symbols, whatever the organism studied; row order is not kept.

Column: CTM2-13-e1438-s002.docx-0-Primer
Caption: 2E and Figure S3A, we measured the expression of iCAF‐ or myCAF‐related genes (Table **S1**)  Supporting Information  Click here for additional data file
Genes (8): GAPDH, IL1A, IL6, MYL9, POSTN, TAGLN, TPM1, VEGFA
